Source: Rummagene, which extracts columns of genes from supplementary tables. Genes are given as human symbols even where the study used another organism, and not in the table's order.

Genes (11): GAPDH, JAK2, LAIR1, MCC, PIM1, RAP2A, RNF157, SOCS2, TNFRSF9, VCAM1, ZBTB46
Column: 41375_2025_2708_MOESM1_ESM.docx-0-GENE

Genes (9): DNMT3A, FAS, KDM6A, KMT2D, NOTCH1, STAT3, STAT5B, TET2, TNFAIP3
Column: 41375_2025_2708_MOESM3_ESM.xlsx-Suppl_table_2-Unnamed_1

Paper: PMC12463674
